Paper: PMC9345371
Gene lists read by software from the paper's tables and supplementary files (Rummagene). Names were converted to human gene symbols, whatever the organism studied; row order is not kept.

Column: Table1.DOCX-0-Pyroptosis-related_genes
Caption: Click here for additional data file
Genes (32): PRKACA GSDMB NLRP3 AIM2 IL18 SCAF11 GSDMC CASP4 TIRAP NOD1 PLCG1 GSDMA NLRP2 CASP5 PJVK CASP1 CASP8 GPX4 NOD2 PYCARD CASP6 NLRC4 NLRP6 ELANE CASP3 GSDME CASP9 IL6 TNF NLRP7 GSDMD NLRP1
